Paper: PMC4337898
Gene lists read by software from the paper's tables and supplementary files (Rummagene). Names were converted to human gene symbols, whatever the organism studied; row order is not kept.

Column: pone.0118084.s005.docx-0-Gene_Symbol
Caption: database (SRA, http://trace.ncbi.nlm.nih.gov/Traces/sra/, accession number SRP045344). The list of control variants were added as **S5 Table**  Full list of genes.(DOCX)  Click here for additional data file
Genes (193): ABCA8 ABCC8 ACSM5 ADGRL2 AFDN AGER AIPL1 ALDH1B1 ALDH3B2 ALDOC AMOTL1 ANKS6 ANO4 APOB AQP7 ARSD ATP1A4 ATP2A3 ATP7A ATXN7 AVPR2 B4GALT5 BCL2A1 BICDL2 BLTP3B C2orf42 CAPN2 CCDC6 CCDC73 CCDC83 CCL1 CDC27 CEL CEP170B CEP19 CFAP47 CFTR CHIA CHL1 CHPT1 CHRNB2 CLASP2 CNTN5 CNTNAP3 COL3A1 COL4A3 COX10 CSMD2 CTSH DDB1 DDX53 DLG3 DLGAP5 DMD DNAH1 DNAH8 DNHD1 DOCK4 DUOX2 DYNC2H1 ECH1 EFCAB3 EFHC2 EPHA10 EPHA6 EPHX1 EPPK1 FBRSL1 FBXO34 FUT3 GHRL GTF3C1 GXYLT1 HLA-A HLA-C HMCN2 HPSE2 HSPA2 IL17RA IQGAP2 IRF6 ITPKB JMJD7 KCNG4 KLRC1 KMT2C KRT18 KRT39 KRT76 KRTAP10-1 KRTAP5-2 LAMA2 LAMA4 LIMS1 LRP1 LRP1B MACF1 MAGEE2 MALRD1 MBL2 MEGF6 MIA3 MOB3C MPP3 MROH8 MRPL22 MRPL23 MRPL37 MTCL1 MTNAP1 MUC16 MYH4 MYO18A MYOM3 MYORG N4BP2 NAV2 NBAS NEB NEBL NFIC NOC2L NOTCH4 NQO1 NRAP NXF3 OBSL1 OR11H1 OR1I1 OR2T3 OTOG PABPC1 PAX8 PER2 PKD1L2 PLET1 PLXNA2 PM20D1 PRTFDC1 PRUNE2 PYGM RAD17 REPIN1 RETSAT RGS11 RSPH14 RUMY4 SACS SCFD2 SEC31B SEMA4D SEMA5B SERPINB13 SERPINB7 SERPINB8 SERPINF1 SHROOM4 SLC24A1 SLC25A32 SLC25A5 SLC28A2 SLC45A3 SLCO1B1 SPEG SRMS SYNPO2L TBC1D31 TBX4 TCF7L2 TEKT2 TEKT4 TEX26 TMC6 TNC TOR1AIP1 TRMT1L TTC22 TTN UNC93B1 USP10 UTS2R VEGFB VIT VPS13C VPS13D VPS41 VWF WDR49 WDR81 WFDC1 ZCCHC14 ZNF395 ZNF782
